Paper: PMC10611741 (part 1 of 3)
Gene lists read by software from the paper's tables and supplementary files (Rummagene). Names were converted to human gene symbols, whatever the organism studied; row order is not kept.

Column: 41467_2023_42531_MOESM24_ESM.xlsx-SD21-GeneSymbol
Caption: of the 332 OMIM disease genes that are affected by sequence homology (Supplementary Data **21**)  Supplementary Data 21
Genes (2290): AACS AADAC AAK1 AAMDC ABCC6 ABCD1 ABCF2 ABI1 ABITRAM ABRAXAS1 ABT1 ACAA1 ACAD11 ACADM ACAN ACKR4 ACOT1 ACOT2 ACR ACSL3 ACSM2A ACSM2B ACSM3 ACSM5 ACTR3 ACTR3B ACTR3C ADAM20 ADAM21 ADAMTS7 ADAMTSL2 ADCK5 ADCY10 ADGRE2 ADGRE3 ADGRE5 ADGRF5 ADGRG7 ADGRL2 ADGRV1 ADK ADM5 ADORA2B AEBP1 AFG3L2 AGAP4 AGAP9 AGER AGK AGPAT1 AGPAT5 AGPS AHCTF1 AHCYL2 AHRR AIFM1 AK2 AK4 AKAP17A AKAP8 AKIRIN2 AKNA AKR1B10 AKR1B15 AKR1C1 AKR1C2 AKR1C3 AKR1D1 AKR7A2 AKTIP ALG10 ALG10B ALG3 ALKBH3 ALMS1 ALOX15 ALPG ALPK1 ALPP AMD1 AMELY AMMECR1L AMN1 AMY1A AMY1B AMY1C AMY2A AMZ2 ANAPC1 ANAPC10 ANKFY1 ANKH ANKRD11 ANKRD18A ANKRD18B ANKRD20A1 ANKRD26 ANKRD30A ANKRD30B ANKRD36 ANKRD36B ANKRD36C ANKRD49 ANKRD54 ANKRD62 ANP32A ANTXRL ANXA8 ANXA8L1 AOC3 AP1B1 AP1S2 AP2B1 APEH APOBEC3A APOBEC3B APOBEC3D APOBEC3F APOBEC3G APOC1 APOLD1 APOO APTX AQP12A AQP12B AREG ARF4 ARGFX ARHGAP11A ARHGAP11B ARHGAP21 ARHGAP23 ARHGAP27 ARHGEF35 ARHGEF37 ARHGEF5 ARIH2 ARL17A ARL17B ARL5A ARL6IP1 ARMC10 ARMC8 ARMCX5-GPRASP2 ARMCX6 ARMH4 ARSD ARSF ARSG ARSL ASAH2 ASAH2B ASB9 ASH2L ASIC2 ASIP ASL ASMT ASMTL ASNS ATAD3A ATAD3B ATAD3C ATF1 ATG12 ATG4A ATP1B1 ATP1B3 ATP5F1B ATP5F1C ATP5MK ATP5PF ATP6V0E2 ATP6V1E1 ATP8A2 AURKA AXDND1 AZGP1 B3GALNT1 B3GALNT2 B3GAT3 B3GNT2 B4GALNT2 BAAT BAIAP2L1 BASP1 BBIP1 BBS2 BCAS2 BCL2L12 BCLAF1 BCOR BCR BDH2 BDP1 BEND3 BEND7 BET1 BIN2 BLOC1S2 BMI1 BMP6 BMP8A BMP8B BMPR1A BMS1 BNIP2 BOLA2 BOLA2-SMG1P6 BOLA2B BOP1 BPTF BRAF BRCA2 BRCC3 BRD9 BRDT BRF1 BRI3 BRIX1 BRK1 BRWD1 BTBD10 BTBD6 BTBD7 BTBD8 BTG1 BTG3 BTG4 BTN3A2 BTN3A3 BTNL3 BTNL8 BUB3 BZW1 C11orf98 C14orf39 C15orf40 C1QL1 C1QTNF9 C1QTNF9B C22orf42 C3 C4A C4B CA5A CA5B CAB39 CABYR CACYBP CALM1 CALN1 CAND2 CAP1 CAP2 CAPN12 CAPN8 CARD16 CARM1 CARS1 CASK CASP1 CASP3 CASTOR2 CATSPER2 CBX5 CCDC126 CCDC127 CCDC144A CCDC146 CCDC158 CCDC188 CCDC192 CCDC38 CCDC39 CCDC74A CCDC74B CCL3L1 CCL3L3 CCL4L1 CCL4L2 CCNB2 CCNB3 CCND2 CCNG1 CCNH CCNJ CCNT2 CCSER2 CCT8 CCZ1 CCZ1B CD177 CD36 CD46 CD83 CD8B CD8B2 CD99 CDC14C CDC20 CDC25A CDC26 CDC42EP3 CDIN1 CDK11A CDK11B CDK4 CDK5 CDK7 CDK8 CDRT15 CDRT15L2 CDV3 CDYL CEL CELA2A CELA2B CELA3A CELA3B CEND1 CENPC CENPI CENPP CEP164 CEP170 CEP57L1 CEP83 CES1 CES5A CFAP97 CFC1 CFC1B CFH CFHR1 CFHR2 CFHR3 CFHR4 CFTR CGGBP1 CHFR CHIA CHMP1A CHMP4B CHRFAM7A CHRNA7 CHTF8 CIAPIN1 CIDEC CISD1 CKAP2 CKB CKMT1A CKMT1B CLCN3 CLDN14 CLDN22 CLDN24 CLEC17A CLEC18A CLEC18B CLEC18C CLEC1A CLEC4A CLEC4D CLEC4G CLIC1 CLIC4 CLK2 CLK3 CLNS1A CLSTN1 CLUH CNGB3 CNN3 CNOT4 CNOT6L CNR2 CNTLN CNTN4 CNTN6 CNTNAP3 CNTNAP3B CNTNAP3C COBL COL11A2 COMMD3-BMI1 COP1 COPG2 COPS5 COQ10B CORO1A COX10 COX11 COX17 COX5A COX7B COX7C COXFA4 CPAMD8 CPD CPEB1 CPLANE1 CPM CPSF1 CR1 CR1L CRACD CRB3 CREB1 CREB3L4 CRLF2 CRLF3 CROCC CRP CRYBB2 CSF2RA CSF2RB CSH1 CSH2 CSNK1A1 CSNK1G2 CSPG4 CSPP1 CST2 CT55 CTAG1A CTAG1B CTAGE15 CTAGE4 CTAGE6 CTAGE8 CTAGE9 CTDSPL2 CTNNA1 CTRB1 CTRB2 CUBN CUL1 CUL7 CUX2 CXADR CXCL1 CXCR2 CXorf49 CXorf49B CXorf51A CXorf51B CYP21A2 CYP2A7 CYP2B6 CYP2D6 CYP2D7 CYP2F1 CYP4A11 CYP4A22 CYP4F2 CYP4F3 CYP4Z1 DACH1 DAP3 DAZ1 DAZ2 DAZ3 DAZAP2 DBF4 DBT DCAF13 DCAF5 DCLRE1C DDAH2 DDT DDTL DDX10 DDX11 DDX19A DDX19B DDX39A DDX50 DDX55 DEFB103A DEFB103B DEFB104A DEFB104B DEFB105A DEFB105B DEFB106A DEFB106B DEFB107A DEFB107B DEFB4A DEFB4B DENND10 DENND1C DEPDC1B DERA DERPC DFFB DGKH DGKZ DHFR DHRS4 DHRS4L2 DHRS7 DHRSX DHX32 DHX40 DHX9 DIS3L2 DKKL1 DLAT DLEC1 DLGAP1 DLGAP5 DLST DMBT1 DMRTC1 DMRTC1B DNAAF11 DNAH12 DNAJB1 DNAJC25-GNG10 DNAJC8 DNAJC9 DNALI1 DNASE1L1 DND1 DNM1 DOCK11 DOCK3 DOK4 DPH6 DPP3 DPY19L1 DPY19L4 DPY30 DRAXIN DTX2 DUOX1 DUOX2 DUS2 DUSP12 DYNC1I2 DYNLT3 E2F3 E2F4 EBAG9 ECD ECEL1 ECT2L EDC3 EDNRA EEF1E1 EEF1G EFCAB11 EFCAB14 EFL1 EFR3B EGLN1 EGLN3 EIF1 EIF2A EIF2B1 EIF3C EIF3CL EIF3F EIF3I EIF4A3 EIF4E2 EIF5 EIF5A2 EIF5AL1 ELF1 ELF2 ELK1 ELL2 ELMO2 ELOVL1 EMB ENPP3 ENSA ENTHD1 ENTPD7 EOLA1 EOLA2 EP400 EPN1 EPN2 EPPK1 EPS15 EPSTI1 ERCC6L ERCC8 ERP29 ERVV-1 ERVV-2 ESPN ESRRA ESYT1 ETFA ETFRF1 EXOC5 EXOC7 EXOG EXOSC3 EXTL2 EYS EZH2 FAAH FAAH2 FABP3 FADS2 FAF2 FAHD2B FAM120A FAM149B1 FAM153A FAM156A FAM156B FAM163B FAM174B FAM177A1 FAM185A FAM236A FAM236B FAM236C FAM236D FAM25G FAM9B FANCD2 FANK1 FAR1 FAR2 FARP1 FARP2 FARSB FAT1 FBP2 FBXO34 FBXO36 FBXW10 FBXW10B FBXW11 FBXW4 FCF1 FCGBP FCGR1A FCGR2A FCGR2B FCGR2C FCGR3A FCGR3B FECH FEN1 FER FFAR3 FGD5 FGF14 FH FKBP1B FKBP6 FKBP9 FLG FLG2 FLNC FLT1 FLYWCH1 FMO5 FNBP1 FNDC3A FNTA FOLH1 FOSL1 FOXD4L3 FOXD4L4 FOXD4L5 FOXD4L6 FOXK2 FOXN3 FOXO3 FOXO3B FRG1 FRG2 FRG2B FRG2C FRMD4B FRMD5 FRMD8 FSCN1 FSD1L FTO FUCA1 FUT5 FUT6 FYB1 FYTTD1 GABBR1 GABPA GALNT8 GAREM1 GATC GBA1 GBP1 GCNA GCNT2 GCOM1 GDI2 GEMIN2 GET1 GET1-SH3BGR GFRA2 GGTLC3 GIMAP5 GJA1 GK3 GLB1 GLDC GLIPR1 GLRX GLRX3 GLTP GLUD1 GLYATL1 GLYATL1B GLYATL2 GM2A GMFB GML GMPS GNAL GNAQ GNG10 GNL2 GNL3L GOLGA5 GOLGA6A GOLGA6B GOLGA6C GOLGA6D GOLGA6L1 GOLGA6L10 GOLGA6L22 GOLGA6L4 GOLGA6L7 GOLGA8A GOLGA8B GOLGA8F GOLGA8G GOLGA8J GOLGA8O GOLGA8S GOLGA8T GOLM2 GON4L GPALPP1 GPAT2 GPHRA GPHRB GPN3 GPR143 GPR149 GPR32 GPR42 GPRASP3 GRAMD1B GRAMD1C GRAP GRAPL GRIP1 GRK3 GRK6 GRM5 GRM8 GSTM1 GSTM2 GSTM4 GSTM5 GSTP1 GSTT2 GSTT2B GTF2F2 GTF2H2 GTF2H2C GTF2I GTF2IRD1 GTF2IRD2 GTF2IRD2B GTPBP6 GUCY1A2 GUSB GXYLT1 GYG1 GYG2 GYPA GYPB H2AC13 H2AC14 H2AC18 H2AC19 H2AZ2 H2BC13 H2BC14 H2BC18 H2BC5 H3-3A H3C13 H3C14 H3C15 H4C11 H4C12 H4C14 H4C15 HAS3 HAUS4 HAUS6 HBA1 HBA2 HBG1 HBG2 HBM HBZ HCAR2 HCAR3 HCFC2 HCN2 HDAC1 HDGF HEATR4 HERC2 HFM1 HGH1 HIC2 HIF1A HINT2 HK2 HLA-B HLA-DRB1 HLA-DRB5 HLA-G HMGA1 HMGB1 HMGB2 HMGN1 HMGN3 HNF4G HNRNPA2B1 HNRNPAB HNRNPC HNRNPCL1 HNRNPCL2 HNRNPCL4 HNRNPD HNRNPF HNRNPH3 HNRNPL HNRNPM HNRNPR HNRNPU HP HPR HPSE2 HS3ST3A1 HS3ST3B1 HS6ST1 HS6ST3 HSD17B1 HSD17B7 HSFX1 HSFX2 HSFX3 HSFX4 HSFY1 HSFY2 HSPA1A HSPA1B HSPA1L HSPA6 HSPA9 HTR7 HYDIN IDS IFI16 IFIT1 IFITM2 IFITM3 IFNA1 IFNA10 IFNA13 IFNA4 IFNA7 IFNAR1 IFNL3 IFNL4 IFT122 IFT70A IFT88 IGSF3 IKBKG IL1RAPL2 IL32 IL3RA IL6R IL6ST IL9R IMMP1L IMMT IMPA1 INKA2 INPP5F INTS4 INTS6 IPMK IPO5 IPO7 IPPK IQCM IQSEC3 IRAK3 IRGM ISCA2 ISY1-RAB43 ITM2B JAK2 JAM2 JAM3 JCHAIN JKAMP JTB KANK1 KARS1 KAT5 KATNAL2 KBTBD6 KBTBD7 KCNA5 KCNA6 KCNAB1 KCNJ15 KCNK13 KCNMB3 KCNQ5 KCTD1 KCTD5 KCTD9 KDM4E KDM4F KDM5D KHDC1 KHSRP KIAA0319 KIAA1586 KIAA1671 KIAA2012 KIAA2013 KIF18B KIF27 KIF3A KIF6 KIR2DL1 KIR2DL3 KIR2DL4 KIR2DS4 KIR3DL1 KIR3DL2 KIR3DL3 KLC4 KLF17 KLF3 KLF4 KLF7 KLF8 KLHL17 KLHL2 KLLN KLRC1 KLRC2 KLRC3 KMT2C KPNA2 KRABD4 KRABD5 KRAS KRR1 KRT33A KRT33B KRT6A KRT6B KRT6C KRT8 KRT81 KRT86 KRTAP10-4 KRTAP10-6 KRTAP10-7 KRTAP4-7 KRTAP4-9 KRTAP9-2 KRTAP9-8 KSR1 LAGE3 LAIR1 LAIR2 LAMA2 LAMTOR5 LAPTM4B LARP1 LARP1B LARP4 LBHD1 LCN1 LCORL LETM1 LGALS7 LGALS7B LGALS9 LGALS9B LGALS9C LGMN LILRA6 LILRB1 LILRB2 LILRB3 LIMS3 LIMS4 LIN28A LINS1 LIPA LIPT1 LOC102724197 LONP2 LRAT LRFN5 LRRC37A LRRC37A2 LRRC37A3 LRRC37B LRRC63 LRRC7 LRRC74B LRRFIP1 LSM12 LSM3 LSM6 LTV1 LUZP4 LYSET LYZL1 LYZL2 M6PR MACROD2 MAGEA2 MAGEA2B MAGEA3 MAGEA6 MAGEA9 MAGEA9B MAGEB6 MAGEB6B MAGED4 MAGED4B MALL MALT1 MAN1A2 MAP1LC3B MAP1LC3BP1 MAP2K1 MAP2K4 MAP4 MARK1 MATCAP1 MBD3L2 MBD3L2B MBD3L3 MBD3L4 MBD3L5 MCFD2 MDK ME2 MEAF6 MED13 MED15 MEF2A MEMO1 MEP1A MEP1B MEST METAP1 METTL15 METTL21A METTL2A METTL2B METTL8 MFAP1 MFSD1 MFSD2B MGAM MGST1 MICAL3 MICU2 MIGA1 MIOX MIPEP MITD1 MKI67 MKRN2OS MLLT10 MMAA MMACHC MMP23B MMP26 MOAP1 MOCS1 MORF4L1 MORF4L2 MPND MPPE1 MPRIP MRC1 MRE11 MREG MROH1 MRPL15 MRPL19 MRPL2 MRPL20 MRPL22 MRPL3 MRPL30 MRPL32 MRPL37 MRPL45 MRPL48 MRPL49 MRPL51 MRPL9 MRPS11 MRPS18A MRPS31 MRPS5 MRRF MRTFB MSANTD2 MSL3 MSN MSRB1 MST1 MSTO1 MSX2 MT-ND1 MT-ND2 MT1X MTCL1 MTCP1 MTHFD1 MTHFD2 MTIF2 MTRF1L MTX1 MUC12 MUC16 MUC20 MUC5B MUC6 MYH1 MYH13 MYH2 MYH6 MYH7 MYH8 MYL12A MYL6B MYLK MYO9A MZT1 MZT2A MZT2B NACA NACC2 NAIP NAMPT NANOG NANOGP8 NAP1L1 NAPEPLD NBEA NBPF1 NBPF10 NBPF11 NBPF12 NBPF15 NBPF20 NBPF3 NBPF4 NBPF6 NBPF8 NCAPD2 NCAPG NCF1 NCK1 NCOA4 NCSTN NDUFA12 NDUFA5 NDUFA9 NDUFB11 NDUFB2 NDUFB6 NDUFV2 NECAP1 NEFH NEFL NEFM NEK9 NFE2L3 NFU1 NGLY1 NIFK NIPA1 NKAIN1 NKAIN3 NKAP NLGN4X NLGN4Y NLRP5 NLRP9 NMD3 NME1-NME2 NME2 NME7 NME9 NMNAT1 NOC2L NOL8 NOMO1 NOMO2 NOMO3 NONO NOS2 NOTCH2 NOTCH2NLA NOX4 NPC2 NPEPPS NPIPB13 NPIPB15 NPIPB3 NPIPB4 NPIPB5 NPIPB7 NPIPB8 NPIPB9 NPSR1 NSD1 NSF NSRP1 NSUN2 NSUN5 NT5C3A NTM NUCKS1 NUDT10 NUDT11 NUDT16 NUDT4 NUDT4B NUFIP1 NUP210 NUTM2A NUTM2B NUTM2D NUTM2E NUTM2F NUTM2G NXF2 NXF2B NXN NXPE2 NXT1 OAZ3 OBP2A OBP2B OCLN OCM OCM2 ODAD2 OFD1 OGFOD1 OLA1 OPCML OPN1MW OPN1MW2 OPN1MW3 OR10G4 OR10G9 OR10H2 OR13C2 OR13C5 OR1D4 OR1D5 OR1E1 OR1E2 OR1L4 OR1L6 OR2A1 OR2A4 OR2A42 OR2A7 OR2AJ1 OR2F1 OR2L3 OR2L8 OR2T2 OR2T27 OR2T29 OR2T3 OR2T34 OR2T35 OR2T5 OR2T7 OR3A3 OR4C46 OR4D1 OR4F5 OR4M1 OR4M2 OR4N2 OR4N4 OR51A2 OR51A4 OR52I1 OR52I2 OR5H1 OR5H15 OR5M1 OR5M10 OR5M3 OR6B2 OR6B3 OR8B2 OR8B3 ORM1 ORM2 OSBPL10 OSBPL9 OSTC OSTF1 OTOA OTOP1 OTUD4 OTUD7A OTX2 OVOL2 OXCT2 OXNAD1 OXR1 P2RX6 P2RY8 PABPC1L2A PABPC1L2B PABPC3 PAEP PAFAH1B1 PAGE2 PAGE2B PAICS PAIP1 PALD1 PARG PARP1 PARP11 PARP4 PATJ PAWR PBX2 PCDH11X PCDH11Y PCDH15 PCDH8 PCDHA1 PCDHA2 PCDHA3 PCDHA4 PCDHA5 PCDHA6 PCDHA7 PCDHA8 PCDHA9 PCDHB10 PCDHB13 PCDHB2 PCDHB3 PCDHB8 PCDHB9 PCDHGA1 PCDHGA2 PCDHGA3 PCDHGA4 PCDHGA5 PCDHGA6 PCDHGA7 PCDHGA8 PCDHGB1 PCDHGB2 PCDHGB3 PCDHGB4 PCDHGB5 PCMTD1 PCNX4 PCSK2 PCSK7 PDCD6 PDCD6IP PDCL2 PDE3A PDE4DIP PDIA3 PDPK1 PDPR PDSS1 PDXDC1 PDZK1 PEBP1 PEX1 PEX12 PFN2 PGA3 PGA4 PGAM5 PGC PGD PGK1 PHACTR2 PHB2 PHC1 PHF2 PHF20 PHKA1 PHKG1 PHLDB1 PHYKPL PI4KA PIEZO1 PIEZO2 PIGH PIGN PIGP PIGU PIK3CA PIKFYVE PIN1 PIN4 PITPNB PKD1 PKP4 PLA2G10 PLAC9 PLCXD1 PLEKHA3 PLEKHA8 PLEKHB2 PLEKHH1 PLEKHM1 PLG PLGLB1 PLGLB2 PLGRKT PLXDC1 PLXNA3 PMM2 PMPCA PMS2 PNKD PNLIP PNPLA4 PNPLA8 PNPT1 PNRC2 POC1B POLD2 POLH POLR2C POLR2J POLR2J2 POLR2J3 POLR2M POLR3D POLR3G POLRMT POM121 POM121C POMZP3 POPDC2 POTEB POTEB2 POTEB3 POTEC POTED POTEE POTEF POTEH POTEI POTEJ POTEM POU5F1 PPAT PPIE PPIH PPIL1 PPIP5K1 PPM1A PPP1R12B PPP1R26 PPP1R42 PPP1R8 PPP2R2D PPP2R3B PPP6R2 PPT1 PQBP1 PRADC1 PRAF2 PRAMEF1 PRAMEF13 PRAMEF14 PRAMEF18 PRAMEF19 PRAMEF20 PRAMEF22 PRAMEF25 PRAMEF26 PRAMEF7 PRAMEF8 PRB1 PRB2 PRDM7 PRDM9 PRDX1 PRELID2 PRH1 PRH2 PRKAR1A PRKRIP1 PRKX PRMT1 PRMT5 PRR23D1 PRR23D2 PRRC2C PRSS3 PRSS53 PRXL2A PSG1 PSG11 PSG2 PSG8 PSMA3 PSMA8 PSMB3 PSMB7 PSMD12 PSMD4 PSMD7 PSMD8 PSPC1 PSPH PTBP1 PTEN PTP4A2 PTPN2 PTPN20 PTPRC PUDP PWWP2A PXDNL PYGO2 PYM1 PYROXD1 R3HDM2 RAB11A RAB11FIP1 RAB31 RAB3GAP2 RAB40A RAB40AL RAB42 RAB43 RAB5C RAB6C RAB6D RABL2A RABL2B RABL6 RACGAP1 RAD1 RAD51AP1 RAET1L RAF1 RALGAPA1 RALGAPA2 RALGPS2 RAMAC RAMACL RAP1A RAP1B RARS1 RASA4 RASA4B RB1 RBAK-RBAKDN RBBP4 RBBP8 RBFOX2 RBM14-RBM4 RBM4 RBM43 RBM48 RBM4B RBM8A RBMS1 RBMS2 RBMS3 RBMY1A1 RBMY1B RBMY1D RBMY1E RBPMS2 RCBTB2 RCC1L RCL1 RCN1 RDM1 RDX RECQL REEP5 RERG RETREG3 RFC3 RFC5 RFESD RFPL4A RFPL4AL1 RFTN1 RGPD1 RGPD5 RGPD6 RGS17 RHBDF1 RHCE RHD RHEB RHOBTB3 RHOT1 RHOXF2 RHOXF2B RHPN2 RIMKLB RIOK3 RLN1 RLN2 RMDN1 RMND5A RNASEH2C RNF11 RNF111 RNF123 RNF152 RNF2 RNF216 RNF5 RNF6 RNF7 RNFT1 RNGTT RNPS1 ROBO2 ROCK1 ROM1 ROPN1 ROPN1B RP9 RPA1 RPAP2 RPGRIP1 RPIA RPL10 RPL32 RPL41 RPL7L1 RPL8 RPN1 RPS10 RPS10-NUDT3 RPS13 RPS17 RPS25 RPS6KA2 RPS9 RRN3 RSPH10B RSPH10B2 RSPH9 RSRP1 RSU1 RTEL1 RTN3 RUFY2 RUFY4 RUNX1 RYK SAA1 SAA2 SAA2-SAA4 SAFB SAFB2 SALL1 SAMD11 SAMM50 SAV1 SAXO2 SBDS SBF1 SCAMP3 SCD SCOC SCX SDC4 SDHA SDHC SEC13 SEC14L1 SEC14L6 SELENOH SELENOW SEM1 SEPHS2 SERF1A SERF1B SERHL2 SERP1 SERPINA7 SERPINH1 SETD4 SF3A3 SFT2D2 SFTPA1 SFTPA2 SH2B1 SH3GL1 SHC1 SHLD2 SHMT1 SHOX SHQ1 SHROOM2 SIAE SIAH1 SIGLEC11 SIGLEC14 SIGLEC16 SIGLEC5 SIMC1 SIRPA SKA2 SKP1 SLAMF6 SLC10A5 SLC16A1 SLC16A14 SLC16A6 SLC22A10 SLC22A3 SLC24A2 SLC25A14 SLC25A17 SLC25A18 SLC25A20 SLC25A24 SLC25A33 SLC25A38 SLC25A40 SLC25A51 SLC25A6 SLC2A13 SLC2A14 SLC2A3 SLC2A9 SLC30A9 SLC31A1 SLC35E1 SLC35E2B SLC47A1 SLC4A10 SLC4A1AP SLC60A2 SLC6A6 SLC71A2 SLC9A7 SLC9B2 SLFN11 SLFN12L SLFN13 SLX1A SLX1B SMAGP SMC4 SMCO2 SMCO4 SMCR8 SMIM12 SMIM29 SMN1 SMN2 SMPD4 SMR3A SMR3B SMUG1 SMURF2 SNAI1 SNAP23 SNAPC5 SNRNP25 SNRPB SNRPF SNTB1 SNX25 SNX29 SNX5 SNX6 SNX8 SOCS2 SORD SOX5 SP140 SP140L SP3 SPA17 SPACA5 SPACA5B SPAG11A SPAG11B SPANXA1 SPANXA2 SPANXB1 SPANXC SPANXD SPATA13 SPATA20 SPATA31A1 SPATA31A3 SPATA31A5 SPATA31A7 SPATA31D3 SPATA31D4 SPATA31F1 SPATA6 SPATA9 SPCS2 SPDYE1 SPDYE18 SPDYE2 SPDYE2B SPDYE6 SPECC1 SPIDR SPIN2A SPIN2B SPMAP2L SPRY3 SPRYD7 SPTLC1 SQSTM1 SRD5A1 SRD5A3 SRGAP2 SRGAP2C SRP19 SRP72 SRP9 SRPK2 SRRM1 SRSF1 SRSF10 SRSF9 SSX2 SSX2B SSX4 SSX4B ST13 ST3GAL1 ST3GAL3 ST6GALNAC4 STAG2 STAR STAT5A STAT5B STEAP1 STEAP1B STIP1 STK11 STK24 STK25 STK31 STK33 STMN1 STMN3 STRADB STRC STS STX8 STXBP4 SUB1 SUCLA2 SUCLG2 SUDS3 SUGCT SUGT1 SULT1A3 SULT1A4 SUMF1 SUMO2 SUPT16H SUPT4H1 SURF6 SUSD2 SUZ12 SYNC SYT14 SYT3 SYVN1 TAB3 TACC1 TAF11L10 TAF11L3 TAF11L5 TAF11L7 TAF11L9 TAF12 TAF13 TAF9B TAFA2 TAGLN2 TARDBP TARS2 TAS2R14 TAS2R30 TAS2R31 TAS2R43 TAS2R46 TATDN2 TBC1D26 TBC1D28 TBC1D2B TBC1D3 TBC1D3C TBC1D3F TBC1D3G TBC1D3H TBC1D3K TBC1D3L TBC1D8 TBC1D9 TBL1X TBL1Y TBX20 TCAF1 TCAF2 TCF19 TCF3 TCF4 TCHH TCP11X1 TCP11X2 TDG TECR TEKT4 TET1 TFAM TGIF1 TGIF2 TGIF2-RAB5IF TGIF2LX TGIF2LY THAP5 THOC2 THOC3 THRAP3 THSD1 THUMPD1 THUMPD3 TIMM17B TIMM23 TIMM23B TIMM8A TIPIN TLE1 TLK1 TLK2 TLR1 TLR6 TMA16 TMCC1 TMEM116 TMEM131 TMEM135 TMEM161B TMEM167A TMEM181 TMEM183A TMEM185A TMEM191B TMEM191C TMEM231 TMEM236 TMEM248 TMEM50A TMEM74 TMEM97 TMF1 TMLHE TMPO TMPRSS11F TMT1A TMX2 TNKS2 TNPO1 TNRC18 TNXB TOB2 TOM1L1 TOP3B TOX4 TPM3 TPM4 TPRG1L TPRX1 TPRX2 TPSAB1 TPSB2 TPST2 TPTE TPTE2 TPTEP2-CSNK1E TRAF6 TRAPPC2 TREH TRIAP1 TRIM16 TRIM26 TRIM43 TRIM43B TRIM49 TRIM49B TRIM49C TRIM49D1 TRIM49D2 TRIM50 TRIM59 TRIM61 TRIM64 TRIM64B TRIM73 TRIM74 TRMT10B TRPA1 TRPC6 TRPM3 TSEN2 TSHR TSLIG1 TSPEAR TTC3 TTC39C TTC4 TTN TUBA1B TUBA1C TUBA3D TUBA3E TUBB2A TUBB2B TUBB4A TUBB6 TUBB8 TUBB8B TUBG1 TUBGCP3 TUFM TULP3 TULP4 TVP23B TVP23C TVP23C-CDRT4 TWF1 TXNDC5 TXNL4B TYR TYRO3 TYW1 TYW1B TZMP1 UBB UBE2G1 UBE2H UBE2M UBE2N UBE2Q2 UBE2W UBE3A UBFD1 UBQLN4 UBTD2 UGT2A3 UGT2B15 UGT2B17 UGT2B4 UHRF1 UHRF2 ULBP2 UMAD1 UNC5D UNC80 UNC93A UNG UPK3B UPK3BL1 UQCRC2 UQCRFS1 URGCP USF1 USP18 USP24 USP32 USP8 USP9Y UVSSA VAMP7 VCX3A VCX3B VCY VCY1B VDAC1 VDAC3 VEZF1 VKORC1L1 VN1R4 VNN1 VOPP1 VPS25 VPS26A VPS26B VPS35 VTA1 VWA3B VWA5B2 VWA8 VWF WARS1 WASF1 WASHC2A WASHC2C WBP11 WBP2 WDR45 WDR45B WDR55 WDR70 WHR1 WIZ WWC2 WWOX WWP1 XAGE2 XBP1 XG XIAP XKR3 XKR4 XPOT XRCC4 XRCC5 XRCC6 YAP1 YBX2 YBX3 YES1 YME1L1 YRDC YTHDF1 YTHDF2 YWHAE YY1 YY1AP1 ZACN ZBED1 ZBTB25 ZBTB44 ZC3H10 ZC3H11B ZC3H12B ZDHHC11 ZDHHC11B ZDHHC20 ZDHHC4 ZDHHC8 ZEB2 ZFAND6 ZFP64 ZFPM2 ZFR ZFYVE9 ZIK1 ZKSCAN7 ZMYM2 ZNF100 ZNF114 ZNF124 ZNF140 ZNF181 ZNF248 ZNF26 ZNF286A ZNF300 ZNF302 ZNF317 ZNF320 ZNF322 ZNF324 ZNF324B ZNF354A ZNF354B ZNF415 ZNF417 ZNF419 ZNF443 ZNF444 ZNF451 ZNF468 ZNF479 ZNF485 ZNF492 ZNF519 ZNF525 ZNF552 ZNF585A ZNF585B ZNF586 ZNF587 ZNF587B ZNF589 ZNF592 ZNF605 ZNF630 ZNF646 ZNF652 ZNF654 ZNF658 ZNF660 ZNF674 ZNF680 ZNF701 ZNF717 ZNF730 ZNF761 ZNF765 ZNF773 ZNF799 ZNF813 ZNF814 ZNF839 ZNF84 ZNF852 ZNF888 ZNF891 ZNF91 ZNF92 ZNF98 ZNG1A ZNG1B ZNG1E ZNG1F ZNHIT1 ZNRF2 ZP3 ZPBP ZRSR2 ZSCAN1 ZSWIM5 ZXDA ZXDB ZYG11B
